Paper: PMC6734347
Gene lists read by software from the paper's tables and supplementary files (Rummagene). Names were converted to human gene symbols, whatever the organism studied; row order is not kept.

Column: 12859_2019_3056_MOESM2_ESM.xlsx-Sheet1-Gene_Name
Caption: 100 prediction list for breast tumor samples whereas BRCA1 and TP53 are shown up **2**  The resutls of the top 100 predicted tumor samples and genes association for breast carcinoma. (XLSX 7 kb)
Genes (29): APP, ARRB2, BRCA1, CCDC8, CUL7, DDX5, EGFR, ESR1, FN1, GRB2, HNRNPA1, HNRNPH1, HNRNPR, HSPA8, ILF2, MYH9, NOP56, NTRK1, NUCLEOLIN, RPL13, RPL8, RPS2, SFN, SMURF1, SRC, TUBB, U2AF2, UBC, VCAM1

Column: 12859_2019_3056_MOESM1_ESM.xlsx-Sheet1-Gene_Name
Caption: The results of the **1**  The results of the top 100 predicted tumor samples and genes association with diffusion scores. (XLSX 11 kb)
Genes (94): AGAP1, AGXT2, AKAP8L, ALDH3A2, AMT, AP2A2, ARHGEF2, ARX, ATP5F1B, ATP6V1G2, BASP1, BIRC3, CACNA1I, CAMK2A, CCR4, CD55, CDH10, CDH2, CHAF1B, CHST11, CNBP, COL8A1, COL9A3, COMP, CTBP1, CTLA4, CUX1, DAPK1, DCTD, EFNB3, FASN, FASTKD3, FASTKD5, FILIP1, FUS, FYN, GIPC2, GJC2, GLDC, GNAS, GRID1, GRM3, HMGB2, HOXC13, IRX2, ITIH2, ITPRIPL1, KCNJ10, KLF6, KRT79, LDB3, LNX2, LONRF2, MAML1, MAST1, MFSD11, MYH3, NMD3, NRM, NRP1, NSUN2, OPRL1, P4HA3, P4HB, PAN3, PCDH9, PCSK1N, PDIK1L, PDLIM7, PLA2G12B, PLEKHM1, PON1, PTGES3L-AARSD1, RAPGEFL1, RNF207, SACK1H, SLC7A1, SOX15, SSBP3, STIM2, TBX3, TBX6, TCHH, TCIRG1, TECR, TG, TM9SF1, TMTC2, TNFAIP3, TUBB1, ULK1, VAV1, ZAP70, ZFPM1

Column: 12859_2019_3056_MOESM1_ESM.xlsx-Sheet1-Synonym
Caption: The results of the **1**  The results of the top 100 predicted tumor samples and genes association with diffusion scores. (XLSX 11 kb)
Genes (85): AKAP8L, ALDH3A2, AMT, AP2A2, ARHGEF2, ATP5F1B, ATP6V1G2, BASP1, BIRC3, CACNA1I, CAMK2A, CCR4, CD55, CDH10, CDH2, CHAF1B, CHST11, CNBP, COL8A1, COL9A3, COMP, CTLA4, CUX1, DAPK1, DCTD, EFNB3, FASN, FASTKD3, FASTKD5, FILIP1, FUS, FYN, GIPC2, GJC2, GLDC, GNAS, GRID1, GRM3, HMGB2, HOXC13, IRX2, ITIH2, ITPRIPL1, KCNJ10, KLF6, KRT79, LDB3, LNX2, LONRF2, MAML1, MAST1, MFSD11, MYH3, NMD3, NRM, NRP1, NSUN2, OPRL1, P4HA3, P4HB, PAN3, PCDH9, PCSK1N, PDIK1L, PDLIM7, PLA2G12B, PLEKHM1, PON1, RAPGEFL1, SLC7A1, SOX15, SSBP3, STIM2, TBX3, TBX6, TCHH, TCIRG1, TECR, TM9SF1, TMTC2, TNFAIP3, TUBB1, ULK1, ZAP70, ZFPM1
